Source: Rummagene, which extracts columns of genes from supplementary tables. Genes are given as human symbols even where the study used another organism, and not in the table's order.

Genes (80): ALDH1A1, ARAP2, ARL4C, ARVCF, BCL2A1, BIRC7, CA11, CCDC88B, CD180, CD244, CD55, CLDN5, CLEC12A, CLEC4A, CRYBB1, CTHRC1, CTSS, CXCL1, CXCL3, CYBB, DLEU7, DNASE1L3, ENPP4, EPYC, FBP1, FSTL3, GABRA4, GAPT, GCHFR, GJB2, HLA-DPA1, HLA-DPB1, HLA-DRA, HTRA1, IFI30, IGSF6, IL1B, IL6, INHBB, ITGB8, ITLN1, KCNJ2, KCNQ5, LBP, LST1, LXN, LY86, MAFF, MS4A6A, MT1G, MYO15A, NAMPT, PAQR5, PLBD1, PLEKHA1, RNASE1, RPL22L1, RYR1, SCRG1, SELL, SELP, SEMA3A, SEMA3B, SIGLEC10, SLC17A7, SLC19A3, SLC25A19, SLC2A12, SLC7A7, SOX8, SRPK3, TIMD4, TLR8, TNFAIP6, TNXB, TPBGL, TRIM36, ULBP2, VEGFA, VSIG4
Column: 13075_2026_3866_MOESM1_ESM.docx-2-81_overlapping_DEGs

Paper: PMC13679134
